Paper: PMC9221798
Source: Rummagene, which extracts columns of genes from supplementary tables. Genes are given as human symbols even where the study used another organism, and not in the table's order.

Column: cells-11-01921.nxml--MCC; cells-11-01921.nxml--MNC; cells-11-01921.nxml--Degree
Caption: analyzed the degree of 27 DEPs in the TF-DEP network and the miRNA-DEP network (**Table 2**)  TF-miRNA-DEP interacted networkMYCSP1NFKB1MAXJUNSPI1CTCFRELATFAP2AFOSTBPTFAP2CSTAT1EBF1
Genes (9): BSG CXCL16 CXCL9 ICAM1 IL36RN LGALS3 MMP10 MMP3 TNFRSF1B

Column: cells-11-01921.nxml--Transcription_Factors_TF
Caption: analyzed the degree of 27 DEPs in the TF-DEP network and the miRNA-DEP network (**Table 2**)  TF-miRNA-DEP interacted networkMYCSP1NFKB1MAXJUNSPI1CTCFRELATFAP2AFOSTBPTFAP2CSTAT1EBF1
Genes (14): CTCF EBF1 FOS JUN MAX MYC NFKB1 RELA SP1 SPI1 STAT1 TBP TFAP2A TFAP2C
